Paper: PMC11363143
Gene lists read by software from the paper's tables and supplementary files (Rummagene). Names were converted to human gene symbols, whatever the organism studied; row order is not kept.

Column: EPH-109-1529-s001.docx-7-Dependent_variable
Genes (10): COMP MMP14 PLIN1 LOX RPLP0 GAPDH COL1A1 IGF1 COL5A1 COL3A1
